Paper: PMC11026427
Gene lists read by software from the paper's tables and supplementary files (Rummagene). Names were converted to human gene symbols, whatever the organism studied; row order is not kept.

Column: 41598_2024_Article_59597.nxml-Table_3-Unnamed_0; 41598_2024_Article_59597.nxml-Table_4-Function; 41598_2024_59597_MOESM1_ESM.docx-1-No
Genes (8): F10, ATP5PF, F7, F5, F2, F8, F3, F9

Column: 41598_2024_Article_59597.nxml-Table_5-Unnamed_0; 41598_2024_Article_59597.nxml-Table_6-Function; 41598_2024_59597_MOESM1_ESM.docx-2-No
Genes (8): C7, C3, C9, C6, C5, C12orf57, C4A, C2
